Paper: PMC4124500
Source: Rummagene, which extracts columns of genes from supplementary tables. Genes are given as human symbols even where the study used another organism, and not in the table's order.

Column: 2045-3701-4-35-S1.doc-1-Gene_Symbol
Caption: As indicated in the Additional file **1**  Additional file 1: Table S1Validation of CREB5, PTPRB and COL4A3 by using DASL assay and RNA-sequencing. Table S2. Gene mutations in 9 pulmonary carcinoids detected by Exon-Seq. Table S3. The published results of the correlation between p53 mutation or function and miRNA expression. Figure S1. SOV of miRNA expression and PCA plot of miRNA data in FF and FFPE sample sets. Figure S2. mRNA expressions of CREB5, PTPRB and COL4A3 in carcinoid tumors and matched normal tissues in Oncomine dataset  Click here for file
Genes (75): FRAS1, ZNF74, HOOK3, ERBB2, FIG4, WDFY3, AHSG, ZDBF2, DNAAF2, PCLO, SEL1L3, EXOC3, ABCA9, TKTL1, HERC1, TRPV5, TLR6, CCNF, RIMKLB, ECD, SUPT6H, CLIP1, RANBP2, NUP153, TNFAIP3, KLK13, RYR1, MBD6, CSRNP3, PRR30, HSFX1, PTPRR, CHTF8, FBN2, F8, MAP7, CENPT, TAAR5, DOP1B, RUFY1, TRIM55, SAMD11, AGFG1, ZBTB33, ARFGEF3, DNAH17, BACE2, GPR119, TP53, PTHLH, NFIB, ZC3H18, CCNB3, SEMA5B, ZNF689, KRT85, FXR1, CSN1S1, RASGRP2, SLC6A5, DNAJC11, WDR19, SPTA1, BRIP1, CPNE4, DHX15, CXCR5, MYO1F, EGLN3, ARID1A, ABI3BP, GALNT10, TMEM213, SRRM2, VAV2

Column: 2045-3701-4-35.pdf-5-Gene
Genes (41): DKK2, BNC2, AFF3, MAF, GBP5, ARHGAP29, GLDN, PHACTR2, CREB5, CLIC5, ARAP2, CELF2, LATS2, CTSS, BACH2, OSBPL3, CPM, AQP4, QKI, PRRG1, IRAK3, COL4A4, PRTG, PGR, ARHGAP28, HAS3, HNMT, IGF1, COL4A3, ATOH8, BCL11B, PDGFRA, ANTXR2, CXCL5, CDKN2B, PTPRB, NOTCH2, NABP1, EXPH5, CCDC68, CLEC5A

Column: 2045-3701-4-35.pdf-7-Gene
Genes (43): BSN, NMNAT2, NAPB, DIO2, ACVR1C, PPM1E, BCL11A, PRKACB, GALNT13, CERS6, OPRK1, MYT1L, DCX, KIAA0319, LONRF2, LGI2, NEXMIF, PLEKHA6, KCNMA1, CNTNAP2, GRIN3A, SRRM4, GDAP1, CDC42BPA, HOOK1, NBEA, MAP1B, MRAS, GABRB3, NPTXR, PCSK2, KCNK10, LMX1B, GRIA2, PCDHAC1, MAPT, GRIA3, NCALD, GNG4, ADCY1, ONECUT2, NRXN1, MARK1

Column: 2045-3701-4-35.pdf-8-ARNT2
Genes (10): ARL3, AGPAT5, ADCY2, RGS5, RALGPS1, GREB1, KSR2, CASK, PHLPP2, ICA1L
